Paper: PMC10897522 (part 1 of 4)
Gene lists read by software from the paper's tables and supplementary files (Rummagene). Names were converted to human gene symbols, whatever the organism studied; row order is not kept.

Column: mmc2.xlsx-NSCLC_cohort-Unnamed_0
Genes (1011): ARK2N, NCKAP1L, DNAJC10, ADAM9, TTPAL, BPI, NAF1, CENPU, MRPS30, IGSF6, HACL2, RPSA, ENPP4, HP, ABI2, MPO, ACADM, SCML4, EXOSC4, CALR, PRR29, CCNC, PTP4A3, SUCLA2, TSC22D1, DEFA1, IL32, EXOSC10, SHMT2, MOSPD2, CAPG, LDHA, DUS2, ELANE, TMEM176B, NIT2, STMN1, ATG14, SPNS3, MCM4, ZNF165, SPN, SFXN5, SHLD2, GAB3, NUCB2, OLFM4, CRTAP, ARHGAP24, EXOSC9, ACSL4, DNAJA2, RPL6, FHL3, RACK1, SPC24, EPB41L3, TRAF3IP3, CSGALNACT2, HLA-DOA, LSM7, ACVR1B, RNH1, CEACAM8, PAK1, RPS4X, RASGEF1B, CYCS, ACER3, ACOT9, ATP8B4, VAT1, RPE, M6PR, RPS24, VSTM1, DYNLT3, RPL29, F11R, CD79A, MRPS27, RABGGTB, TSEN15, CRIP1, SEM1, MMP8, SNX9, ATXN10, ENC1, MARCHF1, FCHO2, CHID1, RPS15, SERPINB2, SLC35B3, CCL2, TFDP2, AKR1A1, CAMLG, ARL4A, PPIE, SERPINB8, HSPA5, SLC67A2, LRBA, EYA3, BCL2L15, UIMC1, ILF2, RPS8, LSM5, SPATS2L, RPS12, ELAPOR1, CD52, CCNJL, RMDN3, NDUFS4, KBTBD6, CD74, RPS3A, UPP1, PFDN1, PDCL3, MED16, SIL1, RPL36A, MYDGF, PHPT1, DLAT, MAP7, TOX, UCKL1, H1-0, FCRL1, KRT23, PAFAH1B2, ZNF516, SCCPDH, COMT, SSR3, SSBP1, SLC3A2, P2RY10, H2BC21, CA5B, CD3D, NPM1, GPBAR1, TARM1, SNRPF, IL2RB, ARHGAP18, ASMTL, DOK3, CD5, CD24, LRRC75A, HDDC2, NDUFB9, S1PR1, SYNJ2, ZNF385A, CDK4, YY1AP1, PISD, SLC43A3, CAMP, PGAM1, CD69, TRMT6, GNLY, GCSAML, CEACAM6, MRPL3, CDCA4, MGLL, KBTBD7, TIMM23, SYNGR2, ARHGAP9, ATP6V1D, STAT4, IL7R, ANXA4, TACSTD2, ITFG2, EGLN2, SPHK1, STX6, MIDN, DEFA3, TCN1, TIFA, COL17A1, ABCE1, MLH3, THUMPD3, DNAJC11, BCL2L11, EEF2, MMACHC, NHS, PDIA6, TSHZ3, CD48, CDKN1B, CAMK2D, TOPORS, GLO1, CD244, GYS1, ITPA, ZBTB7B, WDR36, CSRP1, TMX2, ABHD13, VMA21, SUMF2, AHR, CD226, ANXA1, NCOA4, MPIG6B, NDUFB2, DNAJC19, SSR4, IDH3A, TTC27, UBE2F, FCRL3, OGFRL1, UXS1, RPS5, BTNL8, USP5, UBR2, CEBPE, SAMM50, LOXL3, AZU1, TCTN3, APRT, GLUD1, C3AR1, CENPK, HSP90AB1, DCPS, MLF1, DNMT1, KBTBD8, MRPL9, PNP, TXN, RTCB, PTGS1, ELP4, TNFRSF25, CD99, RNF139, COX10, TCL1A, MGST1, PARP3, RNASE3, CALU, SELENOW, RPL31, MOAP1, ACAA2, GMPS, INHBA, SLC29A1, RASSF3, LAIR1, SLC25A6, LRRC25, GK5, CD101, TARS1, ALDH2, RPL5, VTI1B, DNPEP, PLAC8, XPNPEP1, EIF2B1, CES1, MDH1, RPL21, KLRG1, SMARCB1, MRPS7, RAP2B, CD200R1, SH3D19, NDUFS5, EEF1A1, PECR, RCAN3, SOCS6, LCN2, MRFAP1L1, SLA, DCP2, VAV1, TMEM176A, AIF1, RLIG1, DOK1, RGL2, ETHE1, P2RY14, RPL32, RPL7A, PLEKHF2, IL3RA, UPRT, CLEC1B, SEC61A1, VAMP8, LTV1, FGL2, FMNL3, DCTD, HBA1, RETN, SH2D3C, STAT5A, RPL15, NAP1L1, TXNIP, MAD2L1, STRN4, NKG7, ERI3, RPL4, MRPL32, SKIL, GPAA1, CD44, EEF1B2, NCAPG2, RPS14, LDHB, SLC25A37, HLA-DMB, PFKL, ARHGEF3, DDX10, TELO2, SKIC3, MIIP, UFC1, BLVRA, SFXN1, CLC, XPOT, FTSJ1, VIM, MPV17, P2RX4, SERTAD1, MCUB, ID3, HYCC2, RPL23A, ACSBG1, LXN, HLA-DPA1, LMO4, COMMD9, COA1, DDX18, ICE2, SUPT7L, RRM1, MPHOSPH6, DDB1, PYURF, SMIM15, FH, RPL35, BKGD, MTSS1, RNASE2, PCLAF, CLEC4D, SGSH, PTPN7, RIN2, TMEM106C, MTHFD1, ATP1B3, LPIN1, PLEKHG3, UBXN10, PRDX2, TIAM1, HLA-DMA, SNRPD2, RPL13, RPLP0, MRPL37, WDR53, RPL11, RIPOR1, TTC39C, RPL10A, FGD2, DOK2, IL4R, RPL37A, KCTD11, F5, PHACTR2, AMD1, BIRC5, VCF1, MRPL58, HPD, CCNY, SUPT20H, SRP72, RPAP2, COMMD6, GPR183, SVIP, NUMA1, FCGR2A, ASB7, EID1, GRWD1, RPL12, MTCH2, CDK19, WDR75, TUBB6, STARD4, TGFBR2, FGD4, ATF4, UTP4, ATP6V1B2, PYHIN1, ECH1, ABCA7, MS4A3, PHACTR1, CPNE5, CD36, CTNND1, FCGR2B, METTL5, SORL1, PGRMC1, NHP2, CENPC, TTC38, TP53INP1, RPS15A, SELENOS, BDH2, TRMO, MAGEH1, AHCY, INPP5D, MRPL11, MRPL24, TSPAN13, MLH1, TUT4, TMEM254, CBX5, DCAF12, SELENOH, RPL18, CDKN2D, SLC12A1, NAGK, TCEAL4, FAS, GIMAP6, STN1, METTL23, ALDH1A1, RNMT, RAD23A, PTCD3, RMP64, ATP6V1C2, TRAP1, STEAP4, STAT6, ECHS1, CLEC2D, ING1, EZR, CD27, KIF23, NUP205, MRPL39, C1QBP, CYTH4, TPGS2, TCTN1, FCGR1A, PTGER2, GPI, CPVL, GSTP1, TES, PRNP, FGFR1OP2, HSP90B1, GSTO1, ANXA2, NUP88, PIGV, LGALS2, RSBN1L, RUNX1, HVCN1, RPS6, PCYOX1L, SRPRB, BHLHE40, PALS1, MORN2, DDX39A, S100A10, PPP1R16B, FUCA2, CCDC22, NIPAL2, MRPL19, GOT2, DSE, WNK1, ENO1, ANKRD28, CLU, SKIC8, RPL13A, CEP170, SYNE1, VIPAS39, RBP7, HCAR2, IER3IP1, HK3, HAVCR2, HLA-DPB1, NUFIP2, SH2B3, RPLP1, PHF12, SCP2, RPL36, SPTSSA, MAGED2, FBXL20, HNMT, RPL18A, ALG3, NRIP3, TGFBI, PCNX1, GAPDH, ERP29, SIGLEC7, NRROS, CTSG, ZNF746, TANC2, GNAQ, BANP, OXCT1, ADPRH, DNAJC15, SLC26A6, USP14, COX16, MFSD11, GPR160, PAM, RPS18, MAP4K1, GASK1B, AOC2, SIPA1L2, APOBEC3C, SLC66A3, RPS16, FCN1, RNASEL, FAM162A, MMP9, ALDH3A2, RHOH, PEA15, BRD8, TPM4, PPIF, HOPX, TNS3, CEBPB, TLR7, ZNF630, RPIA, ATP1A1, C12orf57, MSR1, SRSF7, LMAN1, RPL22, NUDT19, BTG3, RGS1, LGMN, ACP1, MANEA, HPRT1, CLEC5A, COMMD4, TREML1, CDC45, TMED3, RAB34, CDC123, OSBPL9, ABLIM1, MCOLN1, PADI4, ITGB1, MMS22L, SLFN5, ELOVL5, SRPK2, LTF, TMPO, NNT, PID1, ADA2, STX1A, DZIP1L, CD300C, PEBP1, RASA2, MOB1B, CYRIA, TUBB1, BEX4, HLA-DRA, C6orf47, POLD2, HACD3, TLE5, LGALS3, DUT, RFTN1, PRXL2C, PARP15, SMARCAD1, ICAM2, PITRM1, B3GAT3, FXYD6, F13A1, NHSL2, ATG10, RPS23, IL21R, ANO6, RNF25, RORA, MPEG1, CD86, HNRNPA1, PTDSS1, GSS, LIPA, ZDHHC4, CLP1, RNF10, LGALS1, VNN1, PSMD14, USP6NL, AHNAK, RUNX3, PEPD, MAP4, PRKACB, CCT8, OLR1, ABCB7, POLR2L, PDLIM1, LIMS1, VPS18, SKAP1, RPS19, RPL7, TSEN34, TGIF1, STOM, HSPB1, TRIM44, TCF4, ETS1, NCEH1, RAB30, AKR1C3, FKBP5, AKR1B1, DHCR7, RPS21, PTGDR, RDH11, CLCN3, ADAM15, METAP2, SUGT1, BBS10, STING1, DUSP10, ITPR1, EVL, UBE2Q2, ANXA5, SNRPD1, ATP5MC2, IFT172, NSD3, FBXO34, HIP1, P2RY13, ST8SIA4, RPL14, DPP7, N4BP2, COMMD10, PRTN3, NDUFAF3, RPS3, NFYB, DPF2, MANBAL, BZW2, ESD, UBE2N, ATP5MC1, KLF4, TMCC3, TXK, SLC25A26, MRPS35, DYNC1LI1, CD300E, ELOA, COX6C, MEI1, KLHDC3, PPIA, IL27RA, DOCK10, RPL8, PSMC2, HMGB2, SLC2A1, SLC25A39, DNASE1L1, RGCC, STAG2, RPAIN, PGM2, SLC2A6, VAPA, MBNL2, KLRF1, ANKRD22, ASF1A, TRAPPC6A, PTPN22, RIOK3, ITM2A, NTNG2, TMSB10, POGLUT1, LPXN, PITPNB, LEF1, C21orf91, PES1, GNAL, EIF3E, ASGR2, IBTK, SPIN4, MTRR, PBDC1, RASSF4, TNNT1, GPX7, MRPS9, ABCA13, LONP2, TFF3, MGST3, RPS13, RPLP2, RPS29, PTPN18, TMEM109, RPL19, CENPF, PHTF1, CHIT1, AP1S2, MTFMT, POLR2K, GNPDA1, PPA1, ZNF626, DNM1L, CTR9, PMVK, ZBTB34, SH3TC1, ARL8B, OLA1, GYG1, GPCPD1, PDZD8, NIFK, ZNF737, NRG1, RPL10, GZMM, PAFAH1B3, SSB, AARS1, OSTC, PTMA, PDK4, STXBP3, ANXA6, DNAJA1, EIF2D, SUCLG2, DEFA4, TSR1, JAK3, MPP7, RPS27, RPN2, RPS20, UBL4A, NAGA, ULK3, TPR, RPL24, TBC1D14, PDE4D, THBS1, PKIG, FBXO7, HES1, CTSL, SIGLEC9, MPI, TENT5A, TMT1A, RFLNB, HEXA, PLD3, DPYSL2, XIAP, HDAC9, CORIN, C1orf162, IRF8, ASF1B, DHRS4, CCT7, DDOST, XRN2, NUP188, CD4, HSD17B10, TRIAP1, FYN, CTSH, MBTPS2, NIPSNAP3A, TMX1, TTYH2, SND1, POGK, SLC2A5, CIITA, MS4A6A, UGCG, SNRPN, PDIA4, FNIP2, ACTL6A, ARID5A, IFRD2, SH2D1B, PKM, THEM4, CCR7, OLAH, MS4A7, LGALS9, EMB, CD3G, FUNDC2, LRP1, RPL26, TK1, COMMD1, CLNS1A, RERE, SCD, CCL5, NAA25, ZNF148, SLAMF7, TMEM9, ANKRD55, TPP1, COX11, PSMC6, HRH2, GRN, MAP3K7CL, CANX, SUN1, GPATCH11, KIF1B, ZBTB43, PGD, SLC38A1, DUSP4, TMEM273, CTNNBL1, COX7C, CST3, SH3RF3, AIMP1, RSU1, ANKRD36C, CAPN2, CYBB, HYAL3, SMAD7, RPL3, DNTTIP2, IL18R1, SNX10, LRRC8C, MICAL2, THOC6, RDX, VCAN, MICA, NOP58, RAD51C, RUVBL2, MPPE1, GPAT4, COXFA4, ATF3, USP36, PECAM1, IMP4, LILRB1, SCYL1, CPNE3, ATP5MC3, CPEB4, RPL9, HSD17B1, RPL27, CD1D, HMGN3, CSF1R, CCR2, CYP1B1, RSL1D1, TCN2, CD163, SIRAL2, ASGR1, TMEM209, ADISSP, IKBKE, ATP6V1F, TGM3, EGR2, CRISP3, MS4A14, MTMR11, NBDY, P2RX7, MAFB, ORAI2

Column: mmc2.xlsx-NSCLC_cohort-Unnamed_1
Genes (1016): NUP188, CALR, USP36, CLEC4D, CD79A, SLC67A2, SLFN5, MED16, DPP7, MAP4, MCM4, SCP2, SPIN4, PADI4, RMDN3, MRPS9, NKG7, HSPA5, RPSA, PSMD14, LGALS3, ATG10, NIT2, NCAPG2, DYNC1LI1, CCNC, BRD8, SCD, RPL4, MICA, ATP1A1, MRPL24, ACTL6A, TPM4, USP6NL, HNMT, ITGB1, AKR1A1, LAIR1, TIAM1, BDH2, HLA-DPB1, RGL2, UBXN10, HLA-DMA, VAPA, STOM, NCKAP1L, UIMC1, UFC1, TK1, OSBPL9, ACOT9, CD3D, ZNF626, MAFB, RPS16, MT-CO2, CEBPB, MAGED2, SLC3A2, UBE2N, ANXA4, ARHGAP24, HMGN3, HYCC2, MPPE1, IFT172, RPS8, VSTM1, ZBTB7B, ADAM9, CLNS1A, PSMC6, C1QBP, UGCG, MS4A3, RPN2, ITFG2, NDUFS5, PRDX2, SLC25A37, PISD, DUSP4, POLR2L, MAP7, SHMT2, LRRC8C, CALU, PGM2, MRPS30, RPL14, PRNP, ZNF516, MIIP, LGALS9, RAB34, KLRG1, ACSL4, CRISP3, ERI3, RPL8, RPL7, RPE, TTC27, RPS14, TES, DPYSL2, IRF8, MT-ND5, UBE2F, DNAJA1, SLA, TNNT1, COX7C, PCYOX1L, LMAN1, MPO, P2RY10, MTFMT, VTI1B, MRPS35, ASF1A, VCAN, PAFAH1B3, TSC22D1, HDAC9, ATP8B4, CDKN2D, NAP1L1, KIF23, VIM, TMEM209, CES1, CDK4, CPEB4, SH2D3C, TRIM44, RAD51C, PPA1, NPM1, PARP3, LPIN1, CLU, KBTBD7, NOP58, ELOVL5, HEXA, HES1, CYTH4, XPOT, ANXA5, MS4A14, CCDC22, EMB, RPS12, RPS13, PTGER2, DHCR7, IER3IP1, CTSG, DCPS, PLEKHF2, SH3RF3, HLA-DOA, ADISSP, KBTBD6, PES1, SFXN1, TRAF3IP3, RPAP2, ARHGEF3, SH3TC1, RSBN1L, P2RY13, USP14, TARM1, SPN, NTNG2, RPL21, NRG1, OLA1, WDR53, RPS5, MRPS27, LOXL3, CD74, CLEC1B, ARK2N, CD1D, SIGLEC7, TCTN3, MTCH2, AMD1, EEF1A1, HLA-DRA, NIFK, PAM, TTC39C, RPL26, DUT, SELENOW, RPS15A, FCGR2B, ASF1B, TMX1, COX16, THEM4, PDCL3, STRN4, RRM1, METTL23, FCN1, SKIC8, PITRM1, PPP1R16B, DNAJA2, MCOLN1, FNIP2, COA1, FGD2, RPL32, NRROS, SPTSSA, TFDP2, TMX2, ACER3, SEM1, TBC1D14, POGLUT1, MSR1, SORL1, GMPS, TUT4, M6PR, MEI1, RLIG1, RPS4X, PHACTR2, BCL2L11, GPBAR1, PDLIM1, PTP4A3, ALDH1A1, BCL2L15, MS4A7, ANKRD28, SSR3, OSTC, COMMD4, KBTBD8, RPLP2, RNASE2, RHOH, HOPX, LXN, GPI, MPIG6B, SUCLA2, PLD3, C21orf91, FYN, MTRR, CAMP, GPATCH11, CCNJL, DUSP10, UBE2Q2, GK5, CENPK, RPL24, C3AR1, ZNF746, RIPOR1, EXOSC9, ENO1, RPL9, SLC25A39, ANXA1, SCML4, CTNND1, TRAPPC6A, RACK1, CCL5, GAB3, IL3RA, SLC38A1, RTCB, RPL18A, TMPO, TUBB1, USP5, SIPA1L2, PTPN7, BTNL8, KLHDC3, PTPN22, TCF4, ESD, DDX39A, SLC12A1, TXNIP, NUDT19, EIF3E, CYP1B1, SNRPF, PEBP1, MT-ND4L, CTNNBL1, IGSF6, FCRL1, KLF4, ATP6V1C2, SYNJ2, RPAIN, COMMD9, RPL7A, TTC38, GPCPD1, TMT1A, RPL23A, FUCA2, MOAP1, GSTP1, SLC66A3, NHS, TIMM23, SNX9, PHTF1, FKBP5, MIDN, FAS, FGFR1OP2, VAT1, CD86, LRRC75A, MT-CO1, F13A1, CAPG, HRH2, FBXL20, RFLNB, PDIA4, PEA15, IL27RA, ZNF385A, AZU1, ANO6, MRPL32, ATP6V1F, ATP6V1B2, ERP29, NRIP3, SPHK1, CEACAM8, TMEM106C, CHIT1, ZBTB34, GIMAP6, EEF2, HLA-DPA1, CD300C, IKBKE, FCGR1A, SLC2A1, EIF2D, TNS3, MAD2L1, GYG1, TMED3, RPL29, HAVCR2, RAB30, BLVRA, COMMD10, CD44, GNLY, BBS10, SMARCB1, NIPAL2, PLAC8, RPL13, STN1, EIF2B1, ATP1B3, SUCLG2, AARS1, LEF1, RPS20, OLAH, LTF, RPL31, C12orf57, PHACTR1, FAM162A, ANKRD36C, ARID5A, CD24, GPX7, UCKL1, TSHZ3, PPIF, C1orf162, HSP90AB1, DNTTIP2, CEP170, SKAP1, CCT8, HNRNPA1, ASGR2, DEFA3, MPEG1, PGRMC1, HSD17B10, LDHB, ENPP4, MGLL, PEPD, OGFRL1, GLO1, LTV1, DEFA1, ATF3, MRFAP1L1, SIGLEC9, MOSPD2, ARL4A, DOK2, FBXO34, MANEA, STMN1, CDCA4, CD3G, POLD2, AIF1, PNP, PMVK, ASGR1, WDR75, TSEN34, RCAN3, PRTN3, SNRPD1, INPP5D, SNX10, WNK1, STXBP3, DDX18, RNH1, CD244, TCEAL4, DNAJC10, ICAM2, VMA21, ANKRD22, H1-0, MLH1, HK3, MMP8, APRT, BANP, MRPL39, DZIP1L, OLR1, TCN2, SPATS2L, GOT2, PTCD3, CD5, RPS21, PTGDR, CRTAP, DPF2, CCT7, KRT23, ADAM15, SLC2A5, TMCC3, ZBTB43, WDR36, ETS1, ACADM, RERE, POLR2K, RPL22, MPP7, LGMN, RPL10, CEBPE, RUNX3, THBS1, IL4R, MORN2, NSD3, P2RY14, SLC35B3, HMGB2, SUPT20H, IL32, PRXL2C, RPL35, STAT4, PPIE, S100A10, POGK, CTSH, ASMTL, THOC6, BHLHE40, ABCE1, RPL37A, GPR183, UPRT, FUNDC2, RPL13A, MYDGF, NCOA4, CD101, ECHS1, RBP7, EXOSC10, PYHIN1, PSMC2, PECR, SLC2A6, CD36, SUPT7L, LSM5, GSTO1, RABGGTB, CHID1, UBR2, TP53INP1, CPVL, BKGD, LILRB1, RPS15, TMEM176B, SSR4, RDH11, STX1A, TFF3, SEC61A1, CYCS, SHLD2, DDB1, SVIP, ATP5MC3, RPS23, TTPAL, AIMP1, RPL6, CD163, RGS1, RPL27, PGD, SUMF2, MLH3, MPHOSPH6, ACVR1B, LRBA, SIRAL2, FMNL3, OXCT1, PBDC1, TGM3, ST8SIA4, SH2B3, PDE4D, LMO4, ATP5MC1, UTP4, MRPL19, MGST3, SKIC3, EVL, LIMS1, IL7R, PGAM1, AHR, OLFM4, RUVBL2, CEACAM6, RASA2, PITPNB, COMT, SIL1, TRIAP1, ACP1, ABHD13, ADPRH, PTMA, CDC123, RPL19, COXFA4, RNF25, H2BC21, MGST1, TENT5A, SCCPDH, ABLIM1, LONP2, COX10, HSP90B1, TCN1, P2RX7, TOX, MARCHF1, TMEM254, CD226, RORA, CRIP1, XIAP, GASK1B, ATXN10, BEX4, CYRIA, TNFRSF25, PKIG, RNASE3, RPL15, F5, DCAF12, ACSBG1, VPS18, CTR9, TGFBI, TANC2, TTYH2, ETHE1, COX11, RMP64, NAGA, BZW2, ENC1, LCN2, MMACHC, MAP3K7CL, SMAD7, MRPL37, CDK19, S1PR1, GZMM, SKIL, VCF1, SYNE1, GLUD1, AKR1B1, IBTK, HYAL3, LSM7, ALDH2, NNT, PALS1, SERTAD1, SRPK2, CDKN1B, ULK3, PKM, XRN2, HPD, IL18R1, VAV1, NDUFB2, RUNX1, RPS3A, FGL2, ALDH3A2, NDUFB9, DNASE1L1, PDIA6, NAGK, PCLAF, CCNY, MPI, TELO2, ABCB7, DOK3, B3GAT3, RPLP0, F11R, NFYB, MMS22L, DDX10, GRN, RPL10A, MOB1B, KIF1B, N4BP2, TGIF1, RPL36A, TREML1, SH2D1B, RPS6, STING1, ELOA, TRAP1, PYURF, ALG3, RNASEL, ATG14, COX6C, PARP15, BTG3, FHL3, CD69, SSB, CAPN2, ZNF737, CANX, SERPINB2, CCR7, PFDN1, ZDHHC4, FCHO2, TPP1, CDC45, MPV17, CTSL, MTMR11, YY1AP1, CD52, STAG2, MICAL2, CAMK2D, MS4A6A, KCTD11, GYS1, MBNL2, VNN1, PRKACB, MRPL58, IMP4, TCL1A, HVCN1, DUS2, RNF139, FCRL3, SLC25A26, FH, CSRP1, RPL36, ARHGAP9, RIN2, PTGS1, ASB7, SOCS6, HSPB1, CLEC5A, EZR, ING1, EPB41L3, ZNF148, LDHA, SFXN5, GNPDA1, MDH1, UXS1, DYNLT3, RETN, NDUFS4, RPS18, CCL2, METAP2, TXK, STAT6, NUP88, GPR160, PFKL, GCSAML, SNRPD2, PRR29, TACSTD2, PAK1, HLA-DMB, PCNX1, TMEM109, ABI2, ICE2, MLF1, RASGEF1B, RPIA, SLC43A3, HBA1, CLP1, ANXA6, INHBA, ANKRD55, C6orf47, ELANE, SRP72, MAGEH1, ATF4, LGALS2, SRSF7, CIITA, ITM2A, GPAA1, PAFAH1B2, NDUFAF3, CYBB, DNPEP, ECH1, TPGS2, ABCA13, NAF1, SSBP1, ZNF165, DNM1L, CENPF, NCEH1, ACAA2, RPL12, SUN1, CORIN, NHSL2, RASSF4, SLC29A1, CD200R1, ARHGAP18, RSU1, STX6, MCUB, RPL18, TUBB6, SLC25A6, NUP205, RSL1D1, CENPU, TSR1, ABCA7, IFRD2, RPS3, STARD4, SLC26A6, RNF10, DNAJC19, RNMT, NAA25, P2RX4, GAPDH, CAMLG, AHNAK, HCAR2, TLE5, LPXN, CST3, SRPRB, EYA3, SPNS3, TRMO, VIPAS39, DLAT, TMSB10, STEAP4, SERPINB8, LIPA, DOK1, SH3D19, NBDY, TXN, DCTD, MRPL3, PLEKHG3, HIP1, DOCK10, SYNGR2, MTSS1, TGFBR2, AP1S2, CLEC2D, KLRF1, AKR1C3, GSS, GNAQ, LGALS1, MRPL11, IL21R, CD48, CPNE3, RFTN1, TIFA, PIGV, RPL3, ITPA, NUFIP2, TARS1, ORAI2, MTHFD1, CPNE5, DDOST, MBTPS2, NHP2, GNAL, COMMD1, ATP6V1D, CSF1R, BIRC5, RPS24, MAP4K1, MRPS7, AOC2, ZNF630, CD27, CA5B, GRWD1, TMEM273, PHF12, NUCB2, SGSH, ELAPOR1, RPS19, EGLN2, CSGALNACT2, RGCC, THUMPD3, RASSF3, SAMM50, LRP1, MANBAL, NIPSNAP3A, RPL5, DCP2, FXYD6, BPI, PTPN18, UPP1, TMEM176A, FTSJ1, PDZD8, TCTN1, DHRS4, TOPORS, ILF2, CLCN3, SELENOH, CCR2, PTDSS1, IL2RB, XPNPEP1, GPAT4, EXOSC4, ARL8B, NUMA1, TRMT6, RAP2B, HP, FCGR2A, HPRT1, SUGT1, LRRC25, HDDC2, EGR2, DSE, RPL11, RIOK3, UBL4A, SMARCAD1, MRPL9, DNAJC11, IDH3A, APOBEC3C, EID1, PECAM1, FBXO7, RAD23A, TSPAN13, METTL5, ITPR1, RPS29, COL17A1, DNMT1, MFSD11, MMP9, SND1, SLAMF7, RDX, FGD4, CD99, HACL2, SMIM15, RPS27, PID1, TPR, COMMD6, SCYL1, ANXA2, ID3, PHPT1, HSD17B1, CENPC, HACD3, TMEM9, TLR7, DNAJC15, SELENOS, CD300E, EEF1B2, DEFA4, AHCY, CLC, STAT5A, SNRPN, CBX5, ELP4, VAMP8, TSEN15, SPC24, CD4, PDK4, JAK3, PPIA, ADA2, MT-CYB, RPLP1, ATP5MC2

Column: mmc3.xlsx-mPMN-MDSC_gene_signature-Unnamed_0
Genes (1918): MTRR, IL21R, MRPL52, GART, SUMO3, CHD9, ZDHHC2, FCN1, RFK, AP2B1, CD24, SLC39A10, GRWD1, COX7C, CDK4, IL10, FCRL1, CCT6A, MS4A4A, DCTN1, MARCHF1, COMMD9, ELP4, CHORDC1, RFC4, C10orf88, SLC5A6, PLXNB2, ACAT1, AFG2A, NDUFA10, SYNGR1, SFT2D2, NCEH1, BUB3, NUP88, CEP85, NSMCE4A, CAMK4, MVB12B, SKIC3, PPOX, APP, MESD, UBE2E2, PEMT, PCID2, SINHCAF, BCCIP, STRADB, SWAP70, ITFG1, TGFBI, BFAR, PUM1, HCFC2, SKIC8, SERPINB8, RPS13, ACER3, ASB13, FUCA2, PGAM1, KIAA1586, TMCO1, DHX57, SEM1, MTREX, THOC6, SLFN12L, MPHOSPH6, DYRK4, SAMD3, KIR2DL4, MED10, LIMS1, C8orf33, HP, PDE4A, VPS25, INTS13, SCCPDH, AUNIP, GSTP1, RAB6A, FXN, SRD5A3, PSMA5, MRPL40, AKT3, ZBTB43, KIAA1191, UCK2, CHCHD3, CLOCK, HMG20A, ATP1B3, MLST8, DHX30, ERI2, CCDC92, PARK7, ERGIC3, SEC11C, SUPT7L, ASL, FLAD1, PLEC, QTRT1, PHF14, PIN4, AGK, NFU1, KIR3DL1, TRAP1, RPL27, NUP205, GEMIN2, NAXD, SMIM10L1, RUNX1, TESPA1, C11orf58, SRFBP1, DPH2, SIAE, SHPRH, SHTN1, TRUB2, PHACTR4, MPHOSPH9, THUMPD2, BPNT2, CCDC91, SEH1L, RPLP0, PSMB2, NSMCE1, ATP5F1A, CD101, GZMM, TCF12, ACVR1B, CD3D, PRKAR1B, ATP6V1F, DEPP1, PPA1, ANXA1, PRPF39, ARMCX5, DNAJC16, HDAC9, MDH2, MED12L, PES1, CALHM2, CHD6, RSU1, HCFC1, DHX37, ZNF121, VASH1, CRISP3, RABL2B, ZNF575, GMPPA, DHCR24, RPUSD3, SH3TC1, CCT3, TIMM23, CD160, ABCE1, PID1, TMEM109, ETFA, FCER1A, MARCO, IRF8, ERLEC1, BET1, ARL8B, ARMCX6, RSL1D1, USP45, MAN2C1, PF4, CCR2, RAB4A, RNF7, SAMM50, BCL11B, FCSK, DERL3, STOML2, S1PR5, ARFGAP2, GFM1, VCAN, FARSB, KLRG1, RPL23A, GPRIN3, POLR3A, AP2S1, SLC35F6, RIN2, BANF1, DDB2, NDUFS7, TMEM230, OST4, LRRC40, RAD51AP1, NDUFAB1, TRMT2A, SNX4, CYP1B1, RPL22, CEBPE, PCYOX1L, B3GAT3, NDUFS4, TP53I3, LEF1, ANKRD13C, MRPL42, SNX22, SNRPD3, ARMH1, ANXA5, ATP5F1B, MCM3, GPR174, FAABTP, TDG, FCRL3, MEI1, GUSB, CPSF6, ANKRD55, ARL1, GORAB, NCOA7, AASDH, VCL, NDUFB5, PEBP1, NLRC3, POLR2L, ATP6V1D, PRPF31, TCAIM, HCFC1R1, GUF1, LY9, POLQ, SNRPD1, YWHAE, TTC39C, RPS23, CWC27, NME2, ALDH18A1, CCNB1, SLC39A11, SMIM15, HADH, ELP1, SLC43A3, PRKCA, CALU, FKBP3, PTRHD1, TSPAN3, PSMB6, ASF1A, NIFK, PA2G4, SLC10A7, DNAJC19, COQ5, NDUFB11, CAMP, SS18, TNRC6A, OLFM4, SLC50A1, EPB41L3, ATAD1, ELP6, ZNF644, KLF12, USP14, ENPP4, KIF4A, MRPL11, RITA1, SLC17A9, UGCG, SMC2, GGA2, LY86, EIF2B1, AP1B1, HIKESHI, MRPS9, CBX5, MYOF, IPO5, MROH1, GPR183, CYC1, NDUFB9, VIM, SLC29A3, IL27RA, DNTTIP2, ATRN, PECR, ORMDL1, TYW3, RASGEF1B, MRPS7, EXD2, RRAGB, TARM1, AGPS, BNIP1, PSMC2, RABGGTB, MFAP3L, REXO5, URM1, NUP210, TMED3, SLC46A3, MPG, MBNL2, SPDL1, ITM2A, ARHGEF6, TOP2A, AQR, MPIG6B, KLRF1, VAT1, CAVIN2, VMA21, PAK1IP1, CIAO3, OGDH, STX18, ALG5, GRN, NEK9, LCN2, CTSO, MTHFD1, DNAJC8, PRSS57, CSTPP1, ETS1, FBXO4, ELANE, MAGED1, CD69, CYCS, RNF26, MAD2L1, TMX3, GNLY, PHACTR2, NPRL3, COPZ1, C12orf75, ADAP2, CLEC1B, MRPL15, RPSA, TXNDC15, CD79B, ZNF302, CCT7, PDE6G, ANKRD36C, FTO, TRMT5, CREB3L2, ALG8, CYB5B, HACL2, CD79A, SUN1, DPYSL2, STX8, HDIP1, GOT1, CCND2, MECR, CPSF3, OXA1L, CAPN1, CLN8, TRIAP1, TES, ERP29, PJA1, SLC25A39, RPL7A, TNNT1, CCDC107, RPS16, KLRB1, RNASE2, PTTG1, PLA2G15, CTSH, UQCRB, CSTF2, GCHFR, RPP30, LPXN, DMAP1, S1PR1, TMEM168, AP4B1, MAP4K1, ATP1A1, DIS3L2, SMAD1, TMEM242, CEBPZOS, AKR1B1, RPL37, MRPS5, MAP3K7CL, LGALS1, FEM1B, SSB, RNF115, PIGU, QARS1, ZNF593, ELP3, TTC5, ATP6V1C2, CDK1, API5, SUMF2, VDAC2, CZIB, CLINT1, TRAPPC2L, TIMM13, AARS1, TOMM7, R3HDM1, SMARCAD1, RCC2, RAB30, CDK5RAP1, THBS1, TADA1, ANKRD36B, JMJD4, MS4A6A, CFAP97, CMPK1, UFL1, NAA15, NUMA1, YWHAQ, NUP42, NDUFB10, ENTPD5, IFI27L2, RPL15, NKG7, STAB1, TPM4, CD36, POLA1, SLC27A4, COMT, ASRGL1, ATAD2, RBMX, HSD17B10, PIGK, RPIA, NIT2, SREK1IP1, NAA25, SNRPF, SEC61A1, FBXO5, BCAP29, TBCB, PLEKHA5, RWDD1, TSPAN31, PYROXD1, NRAS, MRPS33, TMEM141, RPS17, METTL17, ACAD9, VSTM1, MLH1, UQCC1, MBNL3, RUSC1, DHCR7, LRRC8C, SEMA4C, GPAA1, TMEM42, ZNHIT6, H2AC11, AAR2, HEATR3, MRPL39, RPLP2, COX7A2L, PRNP, PSMA1, NABP2, FBXO25, ARHGEF3, MAT2A, UHRF1, GCNT1, COMMD3, PRR5, MMAB, KMO, DCAF13, FBXO21, ATP8B4, RBM38, SERBP1, POGLUT1, F13A1, CLEC4D, LARP4, YARS2, ANXA2, ERI3, TUBB2A, CENPK, CDCA7, AKR1A1, SMC1A, OSBPL3, EEFSEC, EXOSC1, MTX2, RCAN3, BDH1, FARSA, POLE4, SLC16A7, ATP9A, HPRT1, TTC13, LMNA, CAPNS1, TIPARP, PHF6, EEF1AKMT2, SLC39A8, NDUFA3, NUP188, UBXN8, ERAL1, RFTN1, RPL35, PPM1L, POP4, GLRX3, TCERG1, SPTAN1, ZFHX3, WDR77, DPP7, QDPR, LILRA4, PWP1, DSE, FTSJ3, DIMT1, ORC6, ACP1, NAP1L4, ADCY3, RPS3A, TAMM41, MRPS27, SNRPA, SLC25A24, GANC, SVIP, CYB5R3, SYNE1, LAIR2, MRS2, CTSB, YES1, GTF2H3, UCKL1, NCAPD3, NMT1, COMMD10, GTF2A2, TMX2, ESD, OLA1, GNPDA2, NR2C1, GABBR1, PIH1D1, RNF170, EEF2KMT, MRPS35, PPIL3, PTPN9, HEMK1, POLR2K, CD226, SFXN5, MTHFD2L, DZIP1L, RPS12, UQCRC1, PSMC5, CLEC5A, SDAD1, MTMR11, FAHD2A, SCFD1, DNASE1L1, HDAC8, RBM41, ANKRD28, ARMH3, TTC31, SIL1, NDUFB8, SLFN5, NCAPG2, FASTKD2, IMMT, MT1X, PNPO, RPS27, TIAM1, LGALS3, CRLS1, ZNF337, NUCB2, SNRPC, GADD45GIP1, GPAT4, EVL, ZMYM3, GSTO1, DEFA1, ANKRD40, SUCLG1, CTSL, CCDC14, STIL, ARL2BP, ZWILCH, RBM45, AGA, PPIE, PTCD3, SH2D1B, NDUFAF3, NACA, NNT, PACRGL, CMSS1, GLO1, TSR1, ESYT1, NAF1, PADI4, HIPK2, NDUFA12, VWA5A, RPL24, PROSER1, RGCC, OXCT1, GTF3C3, TCF19, DPAGT1, ECHDC2, ATRAID, UMPS, PSMG1, KIF20B, NDUFS1, KIF15, MRPS11, SPTSSA, ATG4A, NSA2, HADHA, DMTN, AP1S2, CCT8, RPL19, CENPT, EOGT, FAHD1, LSM5, DTYMK, IL7R, PPA2, CD96, MRPL37, ORC1, COLGALT1, TRIO, AGPAT5, MCCC2, TIMM17A, COMMD8, TCL1A, CRTC3, EML5, RPL14, APEX1, DYNC2LI1, MYL6B, SNX14, RPL10, TCF4, RNF8, DPP3, TMEM176B, SMIM30, FARS2, EIF3G, DPH5, DNM1L, HIVEP3, SRP9, TCTN3, CEACAM6, TDRD3, RRP7A, RPL10A, TPGS2, ECI2, SHCBP1, TRIM44, MLLT3, TIMELESS, GINS1, PRXL2C, MRPL12, CBR1, MRPS23, HDDC2, CD86, DIS3L, RPL3, CUL5, CMAS, CD2, KIF13B, PGRMC1, PDHA1, MT1G, CD3G, TCEA1, TNFRSF25, FTSJ1, NDUFV1, UGDH, MYBL2, MTR, PASK, HLA-DPA1, SDHA, BTG3, SUCLG2, PMVK, ST3GAL5, DHRS4, HAUS5, YIF1B, CD52, LRRC41, JCHAIN, FLNA, MRPL21, CD163, TMPO, MYO1E, SCFD2, ACSL5, DHFR, ARHGAP18, APPL1, KDM4C, PRDX2, WDR11, GALNT2, HEXA, PUS7L, BCL2L2, COG6, RPE, TBC1D9, TMEM41A, SYNC, TCEAL8, IKBKE, CPSF1, CCDC43, ETHE1, EXOC2, PLEKHA1, NUDT19, LTBP1, DDX39A, DCLRE1A, PRMT2, RACK1, LSM1, RORA, FBL, BABAM1, PYURF, DYNC1I2, PDIA6, KICS2, EID1, HDAC6, MRPS2, EFL1, MRTO4, VAMP8, UROD, PDIK1L, CLNS1A, ERC1, PRDX6, BTRC, SLC25A46, VAMP7, TUBGCP5, BIN1, LCK, GPS1, ASGR1, MRPS22, PLD4, IER3IP1, SUCLA2, SLC12A2, SGSH, DCTD, SLC43A1, NVL, HMGXB3, TMEM135, ROMO1, DNAJC4, FRMD3, POLD2, ABCD3, LDLRAD4, MS4A3, RDH11, PSMC3, UBL4A, CD151, SFXN1, SPATA20, ACAA2, LRP1, ARHGAP24, LAIR1, CHD1L, ARFGEF2, TAB1, TATDN1, PAXBP1, SNAP47, SNRPD2, IPO9, MYC, MTX3, ZNF331, NAXE, CD99, NCDN, CYBB, TMEM52B, RPS3, CX3CR1, SMDT1, MZT2A, MMACHC, COG2, UBE3A, INTS10, DCTN5, ABI2, PTGES3, IKZF3, PRPSAP1, VTI1B, RMDN3, TULP4, MCCC1, CYB5R2, TPMT, P4HB, PIGN, NDUFAF2, SLFN13, IMP4, RPL13, SHMT2, SH2D2A, MRPL19, GIMAP1, VPS50, RPL17, RPS8, GLCE, DFFA, PHC1, HLA-DQA1, CTR9, YEATS4, SLFN11, AAMP, ICE2, ENOSF1, SEPTIN6, OPA1, ADH5, RRM1, VPS13A, CHEK2, MRPS16, EEIG2, RNH1, HLA-DPB1, ATF4, CUTA, TXK, PTPA, KIF16B, STING1, ACOT2, PRMT7, TOMM5, CYFIP2, CAPG, DUSP10, WARS2, EZR, UBA5, TEX2, MRPL9, RPL7, GLMN, BTF3, HK1, TIMM21, MED9, PSMB5, ARNT, RPTOR, RPL8, ANXA4, MRPL35, ATIC, LSS, CAAP1, MZB1, PEA15, EXOSC7, KIF2A, MRPL36, PIGP, RAB34, RPL31, PLIN2, ADA2, DYNLT3, TFRC, CMC1, KNL1, NME1, SLF2, STT3A, NHP2, MRPL13, ROGDI, C19orf33, SLC25A5, TAF1B, UHMK1, CD84, ZC3H14, GOLT1B, HBA1, RASGRP1, SERPINB2, L2HGDH, PDIA4, RALA, SMAD5, SEPHS1, MT1F, OTULINL, CD244, WDR75, CSNK2A2, ATL3, DNAJC11, LARS1, YWHAH, CCAR1, SLC25A35, MRPL45, MDN1, PNPLA4, TMEM254, PRKAR2B, MMP9, TMED9, ARV1, PDZD11, METTL5, RPUSD4, THEMIS, EPRS1, CHMP6, DTL, CD38, RPL6, TYMS, CENPW, IDNK, CARF, TUBE1, ECH1, SELENOH, POLE, FBXO7, TRPV2, PTCD2, LDHB, ANXA2R, TSEN15, ELAC2, PLS1, FAM219B, SQLE, AZU1, DDOST, NEK3, FIBP, NAA20, RPL18A, SLC7A1, AHR, VPS35L, CENPE, RPS27L, RETN, WDR36, ADISSP, FASTKD3, ITGB3BP, RPS28, ADSL, MCM4, CCDC88C, BEX3, DDRGK1, CD300C, ZNF207, PDE4D, CHID1, PHYH, CUL1, P2RX7, ATXN7L3B, PRDX4, CD247, TNS1, RIOK2, MAGOHB, NTPCR, MTDH, BLVRB, MYDGF, HELLS, RPF2, MRM3, SMPD4, NUCKS1, ARL14EP, SLC26A6, RPS18, RPS15A, COX10, ZDHHC6, ITPA, CSRP1, RPN2, RAD17, RAD51B, RAB13, PSMD11, HBS1L, PDK2, MRPS12, CIAO2B, VPS45, IDH3A, CCT4, COX11, KLHDC4, CCDC86, RABGGTA, ABCA13, SPON2, MTCH2, TMED10, GUCY1B1, MIS18A, SERF2, CD48, AHCY, CDC16, HIGD2A, NUP37, PBDC1, TMEM87A, RPS14, ENTPD6, LSM2, CEP290, FDX1, IDH3G, TRAPPC6A, NDUFB2, ABCD4, FADS1, NDUFS6, ANKRD10, NRIP3, CKAP5, TFDP1, EIF2B3, SHLD2, PDSS2, MRPL16, QRSL1, PTPN18, GPD1L, MPI, IARS1, ZNF770, DDX1, MDH1, PHKB, CDCA7L, CNTLN, PIP4K2A, KLF4, SAAL1, POLR2G, KPNA2, NAALADL1, TARS1, TMEM14C, UBE2N, CANX, GATB, VPS52, STAT4, CCDC6, NREP, NDUFA8, PDZK1IP1, RPS20, DMAC2L, CTNNB1, IARS2, COMMD7, DOCK10, CXCR3, HYOU1, ENOPH1, TMT1A, NME3, CLU, ATP5PO, PLTP, SERPINB10, TLE5, APOBEC3C, SESN1, MRPS18A, ARHGAP31, ATP5F1C, TTC14, APOOL, IMPACT, MYO1G, CD81, EFTUD2, GNA12, NLK, SCPEP1, ASGR2, RUVBL2, N4BP2, GLUD1, MRPL57, POLR3C, STARD4, ACP2, COA3, ATG10, CRYBG3, SPARC, RPAP2, ATXN7L1, MANEA, PMS1, VPS35, CPNE5, VDAC1, HYAL3, RPL36, SMIM19, TIMMDC1, LGALS12, SCRN2, HMBS, YARS1, JOSD2, GRAP2, HIRIP3, BCAT2, CALR, PRDX1, TMSB10, CCDC12, DPH6, FASTKD4, ACYP1, C1QBP, RASSF4, CPVL, KBTBD6, LANCL2, RPS4X, COX16, KLHDC3, RPL5, NET1, GNG11, RPL18, GPX7, CDR2, RBX1, USP36, TTLL1, EIF3M, DEFA3, EXOSC10, ACO2, ARMC1, ZNF451, GMPS, RLIG1, HDHD2, TPP1, CDCA4, MGST1, CCDC73, PTGES2, MEIOC, PITRM1, RPL37A, AHNAK, DMAC1, CDKAL1, PIGC, ERCC3, ABCB8, MYBBP1A, RCL1, CCDC167, TPM1, TACSTD2, MS4A1, MAP3K4, CD3E, TFDP2, ZAP70, MRPL51, TRAPPC13, C17orf75, SAE1, PACS2, MTSS1, SOX4, CCDC66, LBHD1, PRIM1, LMAN1, GSS, TK1, MPO, RIOK3, OPTN, RAN, THOC2, HNMT, LSM8, SMPDL3A, CD44, SLC9A9, COPS9, STMN1, COQ4, PDHX, SYT11, RTL8A, TMEM256, ADA, COL17A1, ARG2, RCC1, RAP1GDS1, CLIP4, UGGT2, GRSF1, ILF2, POLR2M, CENPN, KTN1, POLR3H, AIFM1, TEX264, SLC7A6, PRKCQ, PGD, LILRB1, CALM1, HNRNPA1, SNRPN, FUOM, RPL4, SYNGR2, FUT8, DCK, SNUPN, DDX11, GOSR2, APOBEC3H, CD200R1, MMP8, CCDC22, SPINT2, PHPT1, EIF2S1, MRPL24, RPL29, XPOT, NUP43, THYN1, NPM1, ABCB7, EML2, TRMT1, ARL4C, ALG1, PLXND1, KCNAB2, HTT, RNASE3, GLOD4, PKM, LRMDA, PDCL3, SNX9, BCL2L15, GZMA, AK2, CD8B, SRR, SNRNP27, RPL26, LTV1, UTP14A, PARL, CMTR2, TRAF5, MCPH1, GASK1B, PLAC8, IVD, TRAM1, CPNE3, TCN1, USP5, EXOG, FBXO44, FHL1, CNOT9, G6PC3, TMEM209, NUDCD1, LETM1, POLR1B, ARL4A, PDHB, NDUFA9, APRT, HK3, ABHD14B, RPL9, FASTKD1, POLR2H, SLC18B1, LIPA, TELO2, ZFR, IBTK, ITGA2B, CTNND1, HRH4, DNMT1, CSNK2A1, PCED1B, FOXP3, LETMD1, AIMP2, WASHC5, SUGT1, GNL3, LDLRAP1, SLC25A26, RAB29, UPRT, MPV17, PEPD, UCP2, UBE2G2, CCNC, EEF1A1, GZMB, NAA80, KLHL20, ZBTB14, PANK3, MRPL48, PPP2R1A, KPNA6, PPIA, RPS19, GYS1, TNS3, SPNS3, HUS1, CKS1B, XPO5, E2F5, ANKRD36, RTRAF, CDC45, GNPDA1, KIR3DL2, HSCB, SPHK1, PPIB, CSTF3, ZDHHC4, ENOX2, ARHGEF39, SPN, CISD3, CTPS1, UROS, H3C10, TMX1, DCPS, ATG101, MIF4GD, GCDH, RARS1, SCD, MRPS15, CA5B, RBIS, SCP2, EIF6, MS4A7, ASCC3, IPO7, ACOT7, SNCA, NDUFA13, KIR2DL1, PARP1, C12orf57, PSMD14, XPNPEP1, NOP16, PALLD, CEACAM8, TMEM14B, COMMD1, MTFR1L, TUBB6, CDK5, PREP, SOCS6, TANGO6, ATXN10, MBTPS2, ACSS1, RPL13A, SH3D19, DRAM2, SREBF2, ZWINT, ANAPC10, NAGA, SPTBN1, PHF19, SKAP1, MLC1, CDC23, TRABD2A, MRPL20, MRPS21, VEZT, PTPN7, ST6GALNAC4, PLEKHG1, MTHFD1L, ATP6V0E2, NRG1, MAP4, MKI67, PNP, OPN3, TMEM161A, PFKL, BPI, VPS11, NUP107, NAA35, RPAP1, RUVBL1, RRP15, CHM, ZMYND11, ALDH3A2, TAF11, MRPS18B, TTC38, NT5C, AVPI1, SEC31B, LRRC75A, CTSA, PEX14, SRPRB, NIPSNAP3A, COMMD4, PFKP, DEFA4, SRP68, PPBP, PLBD2, RRP1B, MKS1, GSTCD, TENT5A, TTF2, CCR7, ALG13, SELENOS, CTSG, COPS8, MCM6, OAZ3, SH3BGRL, COMMD6, KIR2DL3, WDR41, RSPH9, BDP1, RPS7, NBAS, UQCRFS1, NDUFAF5, GPATCH2, UQCC2, SNRPE, GTF3C6, COA4, NDC1, MLH3, STOM, INHBA, AFMID, ATPSCKMT, MAL, EIF3E, SCAMP3, OLR1, ARID5B, ATP5MC2, CS, CENPF, PLD3, XPO4, ENO1, TTYH2, TARDBP, EEF1B2, ALDH2, METAP2, PDCD5, HAVCR2, DPCD, RBBP4, NCR1, IDE, CPT1A, MAGED2, NUS1, TBC1D9B, NCKAP1L, NBDY, AKIP1, RBM19, NHLRC3, BMS1, DNAJC17, INTS14, MPDU1, MCUB, HPF1, MRTFB, PTPN22, ATP5MC3, RRM2, NIPAL2, FBXW5, CD180, PIK3R1, SLC25A12, ATF7IP2, TUBB1, HMGN3, CES1, TM2D1, ANP32E, PFDN4, DLD, MRPL58, RDX, KPNA5, ATE1, BIRC5, LYPLA1, SSR4, SLC27A1, HACD3, M6PR, OSTC, AIMP1, PRRC1, PCCA, ITGB1, STX1A, SKA2, MRPL14, BTK, GOLGA8B, NOL7, GOLIM4, SPRYD4, VILL, MOCS2, STAMBPL1, CUX1, ACSBG1, EGR2, MRPL3, ZNF675, CLPB, RANGRF, FYN, RNMT, CCNB2, METTL2A, PFDN1, ERH, SNRPB2, AQP3, CEBPZ, PRTN3, MRPL43, WDR54, TC2N, PTGER2, UQCRH, NAT10, DPP4, TGIF1, SSR3, FEN1, RBM17, SERGEF, ALDH1A1, NDUFB7, GSAP, ANXA6, LTF, MFSD11, LMF1, EZH2, METAP1, GIMAP7, VRK2, HBEGF, PPP3CC, CEP250, LRBA, DCAKD, LIN7C, ECHS1, ACACA, SNRNP40, NDUFC2, CBLB, RPL12, RPS6, RPS24, ATPAF2, CAPN2, RAP2B, NAE1, WDR70, DUSP12, ITGB1BP1, NDUFS8, AP1S1, FH, PYHIN1, FUBP1, EEF2, ITGAE, ARHGEF9, EXOSC5, EIF2B2, BOLA3, RAD54L2, AAGAB, SLC2A6, COX6C, EIF4E, IFRD2, GDAP1, ADAM15, NEIL1, FHIT, FOXK1, PTDSS1, VPS13C, AGBL5, DHRS3, SCIMP, BLMH, LDHA, PCLAF, SNX17, CENPO, DNAJC24, CTTN, SMARCB1, HNRNPA2B1, RDH14, UFC1, ERCC8, NRIP1, MOB1B, FGD2, NUDT9, AKR1C3, PTPN1, TPST2, LRPPRC, PLLP, FECH, PSMB7, GGCT, NDUFB4, MED24, DZIP3, RAB44, SPIN4, RPL32, COX5A, DBI, SMAD3, PCBD1, MRPL27, TMCO4, ZMYM4, EMB, GAPDH, CD99L2, MNAT1, XTBD1, SF3B3, RAD23A, CRBN, TLR7, SLC38A5, GK5, STMP1, TMEM107, DDB1, FASTK, CYFIP1, GOT2, SNX5, TRMT6, HAUS1, SLC35D4, CLIC3, PIGS, ABCC3, NUDCD3, GPI, RTCB, SLC3A2, LANCL1, EIF2A, RIOX2, SSBP1, FXYD5, BCL2, SLC35B4, ZNF593OS, KIF23, MTLN, ARHGEF7, UTP4, COXFA4, DLAT, MAIP1, ACADM, ALG3, PRKD3, H4C3, EIF3F, SELENOW, PHKG1, PSMG2, TMEM106C, FLYWCH2, RUSC2, SLC16A1, DRG2, TMEM18, MRPL22, FCRL6, NIPAL3, VRK1, SLC25A6, SMARCE1, TBCK, CDC25B, RMND5B, CHIT1, ARL2, SND1, PRKACB, CTNNBL1, PGAM5, H1-3, DOK2, NDUFS5, VGLL4, ATP5MC1, ZSWIM7, CYP20A1, SEC61G, SAT2, TRUB1
